Paper: PMC7571681
Gene lists read by software from the paper's tables and supplementary files (Rummagene). Names were converted to human gene symbols, whatever the organism studied; row order is not kept.

Column: pone.0240976.s003.docx-0-Unnamed_1; pone.0240976.s001.docx-2-Unnamed_1
Caption: variants were found to have a FATHMM score of >.90 in the COSMIC database (**S3 Table**)  List of novel variants identified with pathogenic significance in myeloid neoplasms or other tumor types with correlation to clinical parameters.(DOCX)  Click here for additional data file
Genes (13): AR, ATM, DDX41, HLA-A, ICOSLG, KDM5C, KMT2C, MET, NCOR1, PDGFRB, PMS2, PREX2, PRKN
